Gene lists read by software from the paper's tables and supplementary files (Rummagene). Names were converted to human gene symbols, whatever the organism studied; row order is not kept.

Genes (773): A2M, ABCA1, ABCA8, ABCC5, ABLIM1, ABR, ABTB2, ACACB, ACOX2, ACSL1, ACSS2, ACTA1, ACTA2, ACTC1, ACTN2, ACYP2, ADAM11, ADAMTS9, ADARB1, ADCY6, ADGRA2, ADGRG1, ADPRHL1, ADSS1, AEBP1, AFAP1, AFAP1L1, AFF3, AFP, AGT, AHI1, AHNAK, AK1, AKAP13, AKR1B10, ALB, ALPK2, AMHR2, AMY2A, ANAPC16, ANKRD1, ANTXR1, ANTXR2, AP1M1, APCDD1, APLP1, APOA1, APOA4, APOBEC2, APOC3, APOLD1, APPBP2, ARHGDIB, ARHGEF17, ARHGEF3, ARID5B, ARK2C, ARL1, ARL2BP, ARL3, ARL6IP5, ARMCX3, ARSD, ART3, ASAP1, ASXL1, ATP1A1, ATP1B1, ATP2A2, ATP2B4, ATP7B, ATP9A, ATXN1, B2M, BACH2, BAG3, BAMBI, BCHE, BGN, BIN1, BMI1, BMP1, BMP2, BMP5, BMPR2, BORCS7, BTG1, BTG2, C1QTNF6, C1orf53, C5, C7, CACNA1C, CACNB2, CACNB3, CADM1, CADPS, CADPS2, CAMK2D, CAMK2N1, CAND2, CAP2, CAPN3, CAST, CASZ1, CAV2, CBX4, CCDC141, CCDC3, CCDC32, CCDC50, CCDC92, CCDC9B, CCL2, CCPG1, CD248, CD47, CD99L2, CDH10, CDH11, CDH17, CDH2, CDK19, CDK20, CDK6, CDKN1C, CELF2, CERS6, CFB, CGB1, CGNL1, CHN2, CHSY3, CHURC1, CIRBP, CKM, CLCN6, CLCNKA, CLEC16A, CLIP3, CLIP4, CLSTN2, CNN1, CNTFR, COBLL1, COL11A1, COL13A1, COL16A1, COL1A1, COL1A2, COL22A1, COL2A1, COL3A1, COL4A5, COL5A1, COL5A2, COL6A3, COLGALT2, COLQ, COMMD3, CORIN, CORO6, CPE, CPEB3, CPED1, CPS1, CRABP2, CREB1, CREB5, CREBRF, CRELD1, CRHBP, CRIP1, CRIP2, CRYL1, CSF3R, CSRNP1, CSRNP3, CTBS, CTSB, CUEDC1, CYFIP2, CYP46A1, DAB2, DACH1, DACT1, DACT3, DAZAP2, DCAF5, DCAF6, DCLK2, DCN, DCTN3, DECR1, DENND1B, DENND5B, DENND6B, DGLUCY, DHRS1, DHRS9, DISP1, DKK3, DLK1, DMAC1, DNAJB9, DOK4, DPY19L1, DSP, DSTN, DUSP28, DUSP3, DUSP5, DYNC1I1, DYRK2, DYRK4, EBF3, EDNRA, EFEMP2, EFNA1, EFNB3, ELAVL1, ENC1, ENO3, ENTREP1, EPAS1, EPM2AIP1, ERC2, ESRRG, ETFRF1, ETV5, EVL, EXT1, FAHD1, FAM110D, FAM120B, FAM13B, FAM168A, FAM222A, FBLN2, FBN2, FBXO32, FGA, FGF9, FHL2, FHOD3, FILIP1, FILIP1L, FOSB, FOXC1, FOXJ2, FOXK1, FOXO3, FREM1, FREM2, FRMD3, FSD2, FTCD, FXYD6, FYTTD1, FZD1, FZD4, GADD45A, GALC, GARNL3, GAS6, GASK1B, GATA4, GATA5, GCGR, GJB2, GLIS3, GLTP, GNS, GOLGA8A, GOLIM4, GOT1, GPR162, GPRC5C, GRK5, GSDMB, GSN, GSTK1, GSTM1, GSTM2, GSTM3, GUCY1A1, GYPC, H2BC12, H2BC21, HABP4, HACD1, HAGH, HAND1, HAND2, HBEGF, HEG1, HES4, HEY1, HMGCS2, HOPX, HOXB2, HRC, HSPA5, HSPB1, HSPB3, HSPB7, HSPB8, HTRA1, IDH2, IDH3A, IDS, IER5L, IFI16, IFI6, IFIT1, IFNAR1, IFT88, IGDCC3, IGF2, IGFBP3, IGFBP5, IGFBP7, IGSF3, IL10RB, IL11RA, IL13RA1, IL17D, INIP, INSIG2, INTS6L, IRX3, IRX5, ISL1, ITGA1, ITGA8, ITGB1BP1, ITPRIPL2, JAG1, JPH2, JUP, KANK4, KAZALD1, KCNA5, KCNH2, KCNIP4, KCTD10, KCTD12, KIAA0319, KIF26B, KIFAP3, KLF2, KLHDC8B, KLHL22, KLHL24, KLHL41, LAMA2, LAMA4, LAMA5, LAMC1, LBH, LCOR, LHFPL6, LIAT1, LIX1, LMO2, LNPK, LPIN1, LRCH3, LRRC17, LRRN3, LRRN4, LSAMP, LUM, LY6H, MACROH2A1, MALT1, MAP1LC3B, MAP2K4, MAP3K1, MAP3K20, MAP4, MAPK4, MARCHF6, MARK1, MASP1, MATN2, MB, MBNL2, MEF2C, MEF2D, MEIS1, MEIS2, MGAT3, MGST3, MIDEAS, MIMS2, MITF, MKLN1, MLIP, MLLT6, MMP15, MN1, MOAP1, MOXD1, MPC1, MPPED2, MSRA, MSRB2, MSRB3, MST1, MSX1, MSX2, MTSS1, MTURN, MTUS1, MVB12B, MXD4, MXRA5, MXRA7, MYADM, MYH6, MYL4, MYL5, MYL7, MYL9, MYLK3, MYO18A, MYOM1, MYRF, NAV2, NBPF10, NBPF20, NCALD, NCAM1, NCOA1, NCOA6, NDFIP1, NDFIP2, NDN, NDUFA1, NDUFAF3, NEBL, NEDD9, NELL1, NEURL2, NEXN, NFIB, NFKB1, NFKBIZ, NICOL1, NID2, NIN, NKIRAS1, NKX2-5, NKX3-2, NME5, NOD1, NOSTRIN, NPNT, NPPA, NPTN, NR2F1, NR2F2, NRBP2, NREP, NRP1, NRSN2, NRTN, OAF, ODF2, OPRL1, OXR1, P4HA2, PAG1, PALLD, PAM, PAPPA, PARM1, PCDH20, PCDH7, PCMTD1, PDGFC, PDGFD, PDGFRA, PDGFRB, PDLIM3, PDLIM5, PEA15, PENK, PFKFB3, PFKFB4, PFKP, PGM5, PHACTR3, PI4KA, PIK3IP1, PKIA, PKP2, PLAAT1, PLAGL1, PLAT, PLCB1, PLCB4, PLD1, PLD3, PLEKHA2, PLEKHA6, PLEKHA7, PLN, PLOD2, PLPP7, PMP22, PNKD, POLR3GL, PON2, POPDC1, POPDC2, POPDC3, POSTN, PPARGC1A, PPFIA4, PPFIBP1, PPIC, PPP1R13B, PPP1R14C, PPP1R1A, PRDM16, PRKAG2, PRKD1, PRNP, PROS1, PROX1, PRPH, PRRX1, PRSS23, PRSS35, PRXL2A, PTGR3, PTGS2, PTPRD, PTPRM, PTTG1IP, PURA, PURB, PYROXD2, RAB11FIP3, RAB22A, RAB27B, RAB33A, RAB40B, RAB9B, RAI1, RALGDS, RALYL, RARB, RASGRP3, RASSF5, RBFOX2, RBM20, RBM24, RBP1, RCAN1, RCAN2, RCOR3, RDH10, RECK, REEP1, REEP6, RELN, RERG, RFTN1, RGL1, RGS5, RHBDD2, RHOBTB3, RHOC, RHOQ, RILPL1, RIN2, RNASE4, RNF103, RNF14, RPS23, RPS6KA2, RRAGB, RSPO3, RTL8C, RYR2, SAP18, SARAF, SAT1, SC5D, SCARB2, SCD5, SCHIP1, SCMH1, SCML1, SCRG1, SDK2, SEMA5A, SERPINA1, SERPINB6, SERTAD2, SERTM2, SGSM2, SH3BGRL2, SH3GLB1, SH3PXD2A, SH3RF2, SIRPA, SLC16A3, SLC20A2, SLC22A23, SLC25A12, SLC25A20, SLC25A4, SLC25A51, SLC30A7, SLC40A1, SLC46A3, SLC47A1, SLC66A2, SLC6A16, SLC8A1, SLF2, SLIT2, SLIT3, SMAD3, SMAD6, SMAD7, SMAD9, SMAP2, SMARCD3, SMDT1, SMOC2, SMPX, SMTNL2, SMYD1, SMYD2, SNAP91, SNCA, SNTA1, SORBS2, SORCS1, SOX9, SPARCL1, SPHKAP, SPINK1, SPON1, SPOP, SPTBN1, SRGAP3, SRPX, SSBP2, ST3GAL1, ST3GAL5, ST3GAL6, ST7, ST8SIA2, STRA6, SULF1, SULT1A1, SUN2, SUSD6, SVEP1, SVIL, SYNPO2L, SYTL4, TACC1, TANC1, TARS3, TBC1D9, TBX3, TCAP, TCEA2, TCEA3, TCEAL9, TCF21, TCF25, TCTN1, TECRL, TERF2IP, TEX2, TFAP2A, TGFB3, TGFBI, TGFBR2, TGFBR3, TGM2, THBS4, THEM6, TIPARP, TMEM106C, TMEM151A, TMEM163, TMEM185A, TMEM263, TMEM47, TMEM50B, TMEM71, TMEM8B, TMOD1, TMX4, TNC, TNFAIP1, TNFAIP3, TNFRSF19, TNNC1, TNNI1, TNNI3K, TNNT2, TP53INP1, TPD52L1, TPM1, TRAK2, TRH, TRIM44, TRIM55, TRIM8, TRIM9, TRO, TSC22D3, TSHZ1, TSHZ2, TSPAN18, TSPAN7, TSPAN9, TTC3, TTN, TXNIP, UBE2J1, UNC45B, UNC5B, UQCR10, USP47, VASH1, VCAM1, VEGFB, VEGFC, VPS13B, VPS28, VPS41, VPS9D1, VTCN1, VWDE, WBP2, WDR13, WDR86, WLS, WNT2, WNT5A, WNT5B, WSB1, XIRP1, XPO4, XRN1, YPEL5, ZBTB16, ZBTB20, ZCCHC24, ZFHX3, ZFP36, ZMIZ1, ZMYND11, ZNF22, ZNF25, ZNF385B, ZNF436, ZNF467, ZNF503, ZNF521, ZNF706, ZSWIM8
Column: 1471-213X-10-98-S8.XLSX-Table_S18_UP_in_ES-BC_vs_ES-Unnamed_2

Genes (933): AARS1, AASS, ABCE1, ABRACL, ACAP1, ACOT7, ACOT9, ACTB, ACTL6A, ADA2, ADCK2, ADGRG2, ADISSP, ADSL, ADSS2, AGPS, AGTRAP, AHCY, AIF1L, ALDH1B1, ALG6, ALPG, ALPL, AMD1, AMMECR1, ANAPC1, ANKRD35, ANOS1, AOX1, APH1B, APOC1, APRT, ARAP3, ARFGEF1, ARHGAP19, ARHGEF16, ARHGEF19, ARMC6, ASS1, ATIC, ATL3, ATP11C, ATP2A2, AUNIP, AURKA, AURKB, BAIAP2L1, BAIAP2L2, BANF1, BAX, BCAT1, BCCIP, BCL11A, BCL2L12, BEND3, BFAR, BLM, BNC2, BOP1, BORA, BRI3BP, BRIX1, BUB1, BUB1B, BUB3, BYSL, C18orf54, C1GALT1, C1QBP, C1orf94, C4orf46, C5orf34, CA11, CA14, CAD, CAMKV, CARD10, CARHSP1, CBS, CBX2, CCDC59, CCDC77, CCDC86, CCM2L, CCNA2, CCNB1, CCNB2, CCNC, CCNE1, CCNF, CCT3, CD24, CD9, CDA, CDC20, CDC25A, CDC25C, CDC45, CDC7, CDCA2, CDCA3, CDCA4, CDCA5, CDCA7, CDCA7L, CDCA8, CDH1, CDK7, CDKN3, CDR2, CDT1, CEBPZ, CENPA, CENPE, CENPM, CENPN, CENPQ, CENPU, CENPV, CENPW, CEP15, CEP55, CFAP298, CFAP95, CGN, CHAF1A, CHAF1B, CHCHD1, CHEK1, CHEK2, CHST4, CHST6, CHST7, CHST9, CHTF18, CKAP2L, CKB, CKMT1A, CKMT1B, CKS1B, CKS2, CLDN10, CLDN23, CLDN6, CLDN7, CMSS1, CNDP2, CNFN, CNIH4, CNMD, CNTNAP2, COBL, COCH, COQ2, COQ3, CORO2A, CPSF3, CRB3, CRMP1, CSE1L, CTH, CTPS1, CTSC, CUZD1, CWF19L2, CXADR, CYB5R2, CYP26A1, CYP2S1, DARS2, DBNDD1, DCLK1, DCLRE1A, DCP2, DCPS, DCUN1D5, DDIAS, DDX10, DDX21, DDX25, DDX39A, DEK, DEPDC1, DEPDC1B, DHTKD1, DHX33, DIAPH2, DKC1, DLGAP5, DMKN, DNA2, DNAJB6, DNAJC7, DNMT3B, DPH2, DPH6, DPP3, DPPA4, DRAXIN, DSCC1, DSN1, DTL, DTWD1, DUT, DYNAP, EARS2, ECHDC2, ECT2, EDNRB, EEF1E1, EIF1AX, EIF3B, EIF4A1, EIF4E2, EIF4E3, EIF4EBP2, ELL3, EMG1, ENOPH1, EPB41L2, EPCAM, EPHA1, ERBB2, ERBB3, ERCC6L, ERH, ERP29, ESPL1, ESRP1, ETV4, EXO1, EXOSC3, EXOSC5, EXOSC9, FANCB, FANCD2, FANCG, FANCI, FAR2, FASTKD4, FAXC, FBL, FBXO11, FBXO28, FCHO1, FEN1, FEZ1, FGF2, FGFR4, FHDC1, FIRRM, FLAD1, FLVCR1, FNBP1L, FOXA3, FOXM1, FOXO1, FRAT2, FSD1, FZD5, FZD7, GABRB3, GAL, GALR2, GARIN1B, GART, GATAD2A, GCDH, GCLM, GCNT1, GCSH, GDF3, GET4, GFPT2, GINS2, GINS3, GJA1, GLDC, GLIPR1L1, GMDS, GMNN, GNG4, GNL3, GNPTAB, GPATCH4, GPC4, GPM6B, GPR160, GPR19, GPRIN2, GRB10, GRB14, GRB7, GRPEL2, GSTO2, GTF2E1, GTF2H4, GTSE1, GUCA1A, H2AZ1, H4C12, HACL1, HAS3, HASPIN, HAUS7, HEATR1, HELLS, HERC5, HESX1, HJURP, HLA-A, HLA-DOA, HMBS, HMGA1, HMGB3, HMMR, HNRNPA2B1, HNRNPA3, HNRNPAB, HNRNPC, HNRNPD, HNRNPL, HNRNPM, HPDL, HPRT1, HSD11B2, HSP90AB1, HSPE1, HTR3A, HYLS1, ICAM3, IDH1, IDO1, IFITM1, IGF2BP3, IGSF21, IL17RB, IL20RB, IMPA2, IMPDH2, INA, INAVA, INCENP, IPO11, IPO4, IQCB1, IQGAP1, IQGAP2, ITGA6, ITGB3BP, ITGB5, ITLN2, ITM2A, ITPK1, ITPR3, JADE1, JADE2, JARID2, JPT1, KARS1, KCND2, KCNE5, KCNG3, KCNK1, KCNQ2, KCNS3, KCTD8, KDF1, KIF11, KIF15, KIF18A, KIF1A, KIF20A, KIF20B, KIF23, KIF2C, KIF3C, KIF4A, KIF5C, KIFC1, KIT, KLKB1, KMT5B, KNOP1, KNSTRN, KNTC1, KRTCAP3, L1TD1, L2HGDH, LARGE2, LARP1B, LARS1, LAS1L, LGALSL, LHFPL4, LIG1, LIMA1, LIN28A, LIN28B, LIN7A, LITAF, LMNB1, LMNB2, LPAR4, LPCAT1, LRAT, LRIG1, LRP8, LRRCC1, LRRN1, LSM4, LSM5, LSM7, LTV1, LYAR, MAD2L2, MAGOH, MAK16, MAMDC2, MAN2A1, MAP4K1, MAP7, MAPK1, MAPK13, MARVELD2, MARVELD3, MASTL, MATK, MBD2, MBP, MCM10, MCM2, MCM3, MCM4, MCM5, MCM6, MCM7, MCU, MCUB, MDN1, ME2, MEGF10, MELK, METTL21A, MFHAS1, MGME1, MGST1, MICAL1, MICB, MID1IP1, MIS18A, MIS18BP1, MIX23, MMP25, MMS19, MND1, MOB3B, MOCOS, MRE11, MRPL11, MRPL3, MRPL42, MRPL44, MSH2, MSH6, MT1A, MT1E, MT1F, MT1X, MT2A, MTA3, MTARC1, MTF2, MTHFD1, MTHFD2, MUTYH, MYB, MYC, MYO10, MYO19, MYO5C, MYOZ3, NAE1, NASP, NAT10, NCAPD2, NCAPD3, NCAPG, NCAPG2, NDC1, NDC80, NDUFAF7, NEIL3, NEK2, NEMP1, NFE2L3, NHP2, NIF3L1, NIFK, NIP7, NLGN4X, NLRP12, NLRP2, NLRX1, NME1, NME3, NMRAL1, NMRK2, NMU, NOB1, NOC3L, NOL11, NOLC1, NOP56, NOPCHAP1, NPM3, NPTX2, NQO2, NR2C1, NR2C2AP, NSUN5, NSUN7, NT5DC2, NTHL1, NTS, NUCLEOLIN, NUDT1, NUDT15, NUDT5, NUP107, NUP155, NUP205, NUP210, NUP35, NUP37, NUP54, NUP88, NUSAP1, OCIAD2, ODAD2, OIP5, OLFM1, OLFML3, ONECUT1, ORC1, ORC2, ORC3, OSBPL10, OTUD6B, OTX2, OVOL2, PAICS, PAK1, PAK1IP1, PALB2, PANK2, PAQR4, PARD6A, PARP1, PARPBP, PASK, PCK2, PCLAF, PCNA, PCNX2, PCOLCE2, PDCD2, PDCD2L, PDE5A, PDK3, PDPN, PDSS1, PDZD4, PECR, PFAS, PFDN6, PFN1, PHC1, PHF21B, PHF5A, PHGDH, PIAS2, PIF1, PIM2, PIMREG, PINX1, PIR, PITPNC1, PKMYT1, PKN3, PLA2G3, PLA2G7, PLAAT3, PLCXD1, PLK1, PLK4, PLP1, PLPP1, PLS1, PLXDC2, PMAIP1, PMEL, PNO1, POC1A, PODXL, POLA1, POLA2, POLD1, POLE, POLE2, POLQ, POLR1D, POLR1E, POLR2D, POLR3G, POP7, POU5F1, POU5F1B, PPA1, PPAT, PPIH, PPM1E, PPP1CC, PPP1R14B, PPP1R16B, PPP1R1B, PPP1R35, PPP2R1B, PPP2R2B, PPP2R2C, PPP4R4, PPT1, PRDM14, PRELID1, PRIM1, PRKX, PRMT1, PRMT3, PRODH, PROK2, PROM1, PROSER1, PRPS1, PRPS2, PRR11, PRSS8, PRTFDC1, PSAT1, PSG4, PSG7, PSIP1, PSMB2, PSMB8, PSMG1, PSRC1, PSTK, PTBP3, PTGES3, PTMA, PTPN6, PTPRZ1, PTRH2, PTTG1, PUM3, PUS1, PUS7, PYCARD, QTRT2, RAB17, RAB38, RAB3B, RAB3C, RAC3, RAD51AP1, RAD54B, RAD54L, RANBP1, RAP1GAP2, RARRES2, RBBP8, RBM4, RBM47, RBPJ, RCC2, RCL1, RDM1, RECQL4, RESF1, RFC3, RFC4, RFWD3, RGMA, RHBDF2, RHBDL3, RHNO1, RIDA, RINL, RMI1, RMI2, RNASEH2A, RND2, RNF125, RNF135, RNF138, RNF26, RNF44, RPA1, RPA3, RPF2, RPL12, RPL13A, RPL17, RPL29, RPL39L, RPL6, RPP40, RPRM, RPRML, RPS21, RPS24, RPS3, RPS7, RRAS2, RRS1, RSL1D1, RTN4IP1, RUVBL1, RUVBL2, S100A6, SAAL1, SACK1D, SACK1H, SALL2, SALL4, SAPCD2, SARS2, SCG3, SCG5, SCGB3A2, SCNN1A, SCPEP1, SEC23B, SEH1L, SELENOV, SEMA4D, SEMA6A, SEMG1, SEPHS1, SET, SFT2D1, SGO1, SGO2, SGSM1, SH3GL2, SHMT1, SHPK, SIRT1, SIVA1, SKA3, SKP2, SLC15A3, SLC16A5, SLC16A9, SLC1A5, SLC25A29, SLC29A1, SLC35F2, SLC39A1, SLC39A10, SLC39A14, SLC44A1, SLC45A3, SLC4A11, SLC66A3, SLC6A15, SLC71A2, SLC7A1, SLC7A14, SLC7A3, SLC7A8, SMARCA5, SMIM14, SMPDL3B, SNRNP40, SNRPA, SNRPF, SNRPG, SNRPN, SNURF, SOHLH2, SORL1, SOX15, SOX2, SOX21, SPC25, SPDL1, SPHK2, SPIN4, SPINT1, SRBD1, SRD5A1, SS18L2, STEAP1, STEAP2, STEAP3, STIL, STMN1, STRBP, SUPT16H, SUV39H1, SYN2, SYNE4, SYT14, SYT6, TACC3, TAF15, TAF5, TAGLN2, TALDO1, TARS1, TBCE, TBPL1, TCEAL2, TCF7L1, TCL1B, TCN2, TEDC2, TENT5B, TERF1, TESMIN, TFAP2C, TGIF1, THBS2, THOC3, THY1, THYN1, TICRR, TIMELESS, TIMM44, TIMP2, TIPIN, TJP2, TJP3, TK1, TKT, TLCD1, TLE1, TM4SF18, TMEM125, TMEM131L, TMEM132D, TMEM64, TMPRSS2, TMX1, TNRC6A, TOP1MT, TOP2A, TPST2, TPX2, TRAF5, TRERF1, TRIM28, TRIM6, TRIM71, TRIML2, TRIP13, TROAP, TSPAN33, TTC31, TTC39B, TTC39C, TTF2, TTK, TTLL12, TUBA4A, TUBB2A, TUBB2B, TUBB3, TXLNG, TXNRD2, TYRO3, U2AF1, UBE2C, UBE2T, UCHL1, UCK2, UCP2, UGP2, UGT3A2, UGT8, UNC5A, UNC5D, UNC93B1, UNG, USO1, USP44, USP9X, UST, UTP15, UTP18, VASH2, VAT1L, VRK1, VRTN, WDFY2, WDHD1, WDR12, WDR4, WDR75, WNK3, WRN, WSCD1, XPO1, YARS2, YEATS4, ZBTB24, ZBTB3, ZC3HAV1, ZFP42, ZIC2, ZIC3, ZIK1, ZNF121, ZNF165, ZNF195, ZNF215, ZNF296, ZNF331, ZNF589, ZNF721, ZSCAN10, ZWILCH, ZWINT
Column: 1471-213X-10-98-S8.XLSX-Table_S19_DOWN_in_ES-BC_vs_ES-Unnamed_2

Paper: PMC2946283 (part 2 of 2)
